Paper: PMC6041423
Gene lists read by software from the paper's tables and supplementary files (Rummagene). Names were converted to human gene symbols, whatever the organism studied; row order is not kept.

Column: main.nxml--Unnamed_4
Caption: CD10, CD19, CD24, CyCD22, CyCD79a, Cy µ, and myeloperoxidase as shown by flow cytometry (**Table 2**)  Flow cytometric dataMyeloidCD13CD14CD15CD33CD41CD64CD65MPO
Genes (7): ANPEP, CD14, CD33, FCGR1A, FUT4, ITGA2B, MPO
